Paper: PMC7728249 (part 3 of 4)
Source: Rummagene, which extracts columns of genes from supplementary tables. Genes are given as human symbols even where the study used another organism, and not in the table's order.

Column: pbio.3000970.s037.xlsx-Cancer-Pan-cancer
Caption: To achieve this, we assembled the disease–protein network of COVID-19 and 6 disease categories (**S4 Table**)  Disease-associated genes.(XLSX)  Click here for additional data file
Genes (576): ABI1, ABL1, ABL2, ACKR3, ACSL3, ACVR1, ACVR2A, AFDN, AFF1, AFF3, AFF4, AKT1, AKT2, ALK, AMER1, APC, APOBEC3B, AR, ARHGAP26, ARHGEF12, ARID1A, ARID1B, ARID2, ARNT, ASPSCR1, ASXL1, ATF1, ATIC, ATM, ATP1A1, ATP2B3, ATR, ATRX, AXIN1, AXIN2, B2M, BAP1, BARD1, BAX, BCL10, BCL11A, BCL11B, BCL2, BCL3, BCL6, BCL7A, BCL9, BCL9L, BCOR, BCORL1, BCR, BIRC3, BLM, BMPR1A, BRAF, BRCA1, BRCA2, BRD3, BRD4, BRIP1, BTG1, BTK, BUB1B, CACNA1D, CALR, CAMTA1, CANT1, CARD11, CARS1, CASP8, CBFA2T3, CBFB, CBL, CBLB, CBLC, CCDC6, CCNB1IP1, CCND1, CCND2, CCND3, CCNE1, CD274, CD74, CD79A, CD79B, CDC73, CDH1, CDH11, CDK12, CDK4, CDK6, CDKN1B, CDKN2A, CDKN2C, CDX2, CEBPA, CEP43, CHCHD7, CHD4, CHEK2, CIC, CIITA, CLIP1, CLTC, CLTCL1, CNBP, CNOT3, CNTRL, COL1A1, COL2A1, CREB1, CREB3L1, CREB3L2, CREBBP, CRLF2, CRTC1, CRTC3, CSF3R, CTCF, CTNNB1, CUX1, CXCR4, CYLD, DAXX, DCTN1, DDB2, DDIT3, DDR2, DDX10, DDX3X, DDX5, DDX6, DEK, DICER1, DNAJB1, DNM2, DNMT3A, DROSHA, EBF1, EGFR, EIF3E, EIF4A2, ELF4, ELK4, ELL, EML4, EP300, EPAS1, EPS15, ERBB2, ERBB3, ERBB4, ERC1, ERCC2, ERCC3, ERCC4, ERCC5, ERG, ESR1, ETNK1, ETV1, ETV4, ETV5, ETV6, EWSR1, EXT1, EXT2, EZH2, EZR, FANCA, FANCC, FANCD2, FANCE, FANCF, FANCG, FAS, FAT1, FAT4, FBXO11, FBXW7, FCGR2B, FCRL4, FES, FEV, FGFR1, FGFR2, FGFR3, FGFR4, FH, FHIT, FIP1L1, FLCN, FLI1, FLT3, FLT4, FOXA1, FOXL2, FOXO1, FOXO3, FOXO4, FOXP1, FSTL3, FUBP1, FUS, GAS7, GATA1, GATA2, GATA3, GNA11, GNAQ, GNAS, GOLGA5, GOPC, GPC3, GPHN, GRIN2A, H3-3A, H3-3B, H3C2, H4C9, HERPUD1, HEY1, HIF1A, HIP1, HLA-A, HLF, HMGA1, HMGA2, HNF1A, HNRNPA2B1, HOOK3, HOXA11, HOXA13, HOXA9, HOXC11, HOXC13, HOXD11, HOXD13, HRAS, HSP90AA1, HSP90AB1, IDH1, IDH2, IGH, IGK, IGL, IKBKB, IKZF1, IL2, IL21R, IL6ST, IL7R, IRF4, IRS4, ITK, JAK1, JAK2, JAK3, JUN, KAT6A, KAT6B, KCNJ5, KDM5A, KDM5C, KDM6A, KDR, KDSR, KEAP1, KIF5B, KIT, KLF4, KLF6, KLK2, KMT2A, KMT2C, KMT2D, KNL1, KRAS, KTN1, LASP1, LATS1, LATS2, LCK, LEF1, LIFR, LMNA, LMO1, LMO2, LPP, LRIG3, LRP1B, LYL1, LZTR1, MAF, MAFB, MALT1, MAML2, MAP2K1, MAP2K2, MAP2K4, MAP3K1, MAP3K13, MAPK1, MAX, MDM2, MDM4, MECOM, MED12, MEN1, MET, MITF, MLF1, MLH1, MLLT1, MLLT10, MLLT11, MLLT3, MLLT6, MN1, MPL, MRTFA, MSH2, MSH6, MSI2, MSN, MTCP1, MTOR, MUC1, MUTYH, MYB, MYC, MYCL, MYCN, MYD88, MYH11, MYH9, MYO5A, MYOD1, NAB2, NBN, NCOA1, NCOA2, NCOA4, NCOR1, NCOR2, NDRG1, NF1, NF2, NFATC2, NFE2L2, NFIB, NFKB2, NFKBIE, NIN, NKX2-1, NONO, NOTCH1, NOTCH2, NPM1, NR4A3, NRAS, NRG1, NSD1, NSD2, NSD3, NT5C2, NTRK1, NTRK3, NUMA1, NUP214, NUP98, NUTM1, NUTM2B, NUTM2D, OLIG2, P2RY8, PAFAH1B2, PALB2, PATZ1, PAX3, PAX5, PAX7, PAX8, PBRM1, PBX1, PCM1, PDCD1LG2, PDE4DIP, PDGFB, PDGFRA, PDGFRB, PER1, PHF6, PHOX2B, PICALM, PIK3CA, PIK3CB, PIK3R1, PIM1, PLAG1, PLCG1, PML, PMS2, POLD1, POLE, POLQ, POT1, POU2AF1, POU5F1, PPARG, PPFIBP1, PPM1D, PPP2R1A, PPP6C, PRCC, PRDM1, PRDM16, PREX2, PRF1, PRKACA, PRKAR1A, PRRX1, PSIP1, PTCH1, PTEN, PTK6, PTPN11, PTPN13, PTPRB, PTPRC, PTPRK, PTPRT, QKI, RABEP1, RAC1, RAD21, RAD51B, RAF1, RANBP2, RAP1GDS1, RARA, RB1, RBM10, RBM15, RECQL4, REL, RET, RHOA, RHOH, RMI2, RNF213, RNF43, ROS1, RPL10, RPL22, RPL5, RPN1, RSPO2, RSPO3, RUNX1, RUNX1T1, SALL4, SBDS, SDC4, SDHA, SDHAF2, SDHB, SDHC, SDHD, SET, SETBP1, SETD2, SF3B1, SFPQ, SFRP4, SH2B3, SH3GL1, SIX1, SLC34A2, SLC45A3, SMAD2, SMAD3, SMAD4, SMARCA4, SMARCB1, SMARCD1, SMARCE1, SMO, SND1, SOCS1, SOX2, SPEN, SPOP, SRC, SRSF2, SRSF3, SS18, SS18L1, SSX1, SSX2, SSX4, STAG2, STAT3, STAT5B, STAT6, STIL, STK11, STRN, SUFU, SUZ12, SYK, TAF15, TAL1, TAL2, TBL1XR1, TBX3, TCEA1, TCF12, TCF3, TCF7L2, TCL1A, TENT5C, TERT, TET1, TET2, TFE3, TFEB, TFG, TGFBR2, TLX1, TLX3, TMEM127, TMPRSS2, TNFAIP3, TNFRSF14, TNFRSF17, TOP1, TP53, TP63, TPM3, TPM4, TPR, TRA, TRAF7, TRB, TRD, TRIM24, TRIM27, TRIM33, TRIP11, TRRAP, TSC1, TSC2, TSHR, U2AF1, UBR5, USP6, USP8, VHL, WAS, WDCP, WIF1, WRN, WT1, WWTR1, XPA, XPC, XPO1, YWHAE, ZBTB16, ZFHX3, ZMYM2, ZNF331, ZNF384, ZNF521, ZRSR2

Column: pbio.3000970.s037.xlsx-Cancer-BLCA
Caption: To achieve this, we assembled the disease–protein network of COVID-19 and 6 disease categories (**S4 Table**)  Disease-associated genes.(XLSX)  Click here for additional data file
Genes (169): ACSL6, ACTB, ACTG1, ADAM10, AFF4, AHNAK, AHR, ANK3, APC, AQR, ARFGAP1, ARFGEF2, ARHGAP26, ARID1A, ARID1B, ATR, BAP1, BCLAF1, BCOR, BLM, BMPR2, BRAF, BRCA1, BTG2, C3orf70, CAD, CARM1, CASP8, CAST, CAT, CCAR1, CCND3, CCT5, CDH1, CDK12, CDKN1A, CDKN1B, CDKN2A, CEP290, CHD3, CHD9, CHEK2, CIC, CLASP2, CLSPN, CLTC, CNOT1, COPS2, CREBBP, CSDE1, CTCF, CTNNB1, CUL2, DDX3X, DDX5, DICER1, DIS3, DLG1, EEF1B2, EIF2AK3, EIF4A2, EIF4G1, ELF1, ELF3, EP300, ERBB3, ERBIN, ERCC2, EZR, FAT1, FBXW7, FGFR2, FGFR3, FKBP5, FLT3, FN1, FOXA1, FOXQ1, FUS, G3BP2, GNAS, GOLGA5, GPC5, GPS2, HLA-A, HORMAD1, HRAS, HSP90AA1, HSP90AB1, HSPA8, IDH1, IREB2, IRS2, KDM6A, KEAP1, KLF5, KLF6, LIMA1, MAP3K1, MAP3K4, MAP4K3, MECOM, MED12, MED24, MET, MGA, MLH1, MTOR, MYH10, MYH11, NAP1L1, NCF2, NCOR2, NDRG1, NFE2L2, NOTCH1, NRAS, NUP107, NUP98, PAIP1, PCDH18, PCSK6, PHF6, PIK3CA, PIK3CB, PIP5K1A, PTEN, PTPRU, RAD21, RASA1, RB1, RBM5, RHOA, RHOB, RPSA2, RXRA, SETD2, SETDB1, SF3A3, SF3B1, SFPQ, SMAD4, SMC1A, SNX25, SOS1, SOS2, STAG1, STAG2, STK4, SUZ12, TAF1, TAOK1, TAOK2, TBC1D12, TBL1XR1, TBX3, TGFBR2, THRAP3, TNPO1, TP53, TP53BP1, TRIO, TSC1, TXNIP, ZFP36L1, ZFP36L2, ZFR2, ZMYM2, ZNF814

Column: pbio.3000970.s037.xlsx-Cancer-BRCA
Caption: To achieve this, we assembled the disease–protein network of COVID-19 and 6 disease categories (**S4 Table**)  Disease-associated genes.(XLSX)  Click here for additional data file
Genes (208): ACO1, ACSL6, ACTB, ACVR1B, ADGRL2, AFDN, AFF2, AFF4, AHNAK, AKAP3, AKAP9, AKT1, ANK3, APC, AQR, ARFGEF2, ARID1A, ARID2, ARID4B, ASH1L, ASPM, ATF1, ATIC, ATM, ATN1, ATP2B2, ATR, BAP1, BCOR, BMAL1, BMPR2, BNC2, BPTF, BRAF, BRCA1, BRCA2, CAD, CARM1, CASP8, CAST, CBFB, CCAR1, CCND3, CCT5, CDH1, CDK12, CDKN1B, CEP290, CHD4, CHD9, CHEK2, CIC, CLASP2, CLSPN, CLTC, CNOT3, CSDE1, CSNK1G3, CTCF, CUL1, CUL4B, DCAF4L2, DDX3X, DDX5, DGKG, DHX15, DIS3, EGFR, EIF1AX, EIF4A2, EIF4G1, ELF1, EP300, ERBB2, ERBIN, ERCC2, FAM47C, FBXW7, FLT3, FMR1, FN1, FOXA1, FOXP1, FUBP1, FUS, G3BP2, GATA3, GOLGA5, GPR32, GPS2, H1-2, H2BC4, H3C2, HCFC1, HLA-A, HLF, HSPA8, IDH1, ITSN1, KALRN, KCNB2, KDM5C, KEAP1, KLF4, KRAS, LCP1, LRP6, MACF1, MAP2K4, MAP3K1, MAX, MECOM, MED12, MED23, MED24, MGA, MICA, MLH1, MRTFA, MSR1, MTOR, MUC20, MYB, MYH11, MYH14, MYH9, NCOR1, NDRG1, NF1, NF2, NOTCH1, NOTCH2, NR4A2, NRAS, NSD1, NUP107, NUP98, OR2G3, OR2L2, OR6A2, PAX5, PBRM1, PCDH18, PCSK6, PHF6, PIK3CA, PIK3CB, PIK3R1, PIK3R3, PIP5K1A, PIWIL1, PNPLA3, POLR2B, PRKAR1A, PRKCZ, PTEN, PTGS1, PTPN22, PTPRD, PTPRU, RAB40A, RB1, RBBP7, RBM5, RFC4, RHEB, RPGR, RPL5, RUNX1, RYR2, SEC24D, SETD2, SETDB1, SF3B1, SFPQ, SMAD4, SMARCA4, SOS1, SOS2, SPEN, SPTAN1, SRGAP1, SRPRA, STAG1, STAG2, STIP1, STK11, STK4, SUZ12, SVEP1, TAF1, TBL1XR1, TBX3, TCF12, TCF7L2, TFDP1, TGFBR2, THRAP3, TLR4, TNPO1, TOM1, TP53, TPRX1, TRIO, USH2A, WNT7A, ZFP36L1, ZFP36L2

Column: pbio.3000970.s037.xlsx-Cancer-COAD
Caption: To achieve this, we assembled the disease–protein network of COVID-19 and 6 disease categories (**S4 Table**)  Disease-associated genes.(XLSX)  Click here for additional data file
Genes (113): ACO1, ACSL6, ACVR1B, ADGRL2, AKAP9, APC, ARID1A, ASPM, ATM, ATP6V0D2, ATRX, AXIN2, B2M, BCOR, BMAL1, BMPR2, BPTF, BRAF, BRWD1, CAD, CASP8, CDC27, CDC73, CDK12, CDKN1B, CEP290, CHD4, CHD9, CLSPN, CNOT1, CREBBP, CTCF, CTNNB1, CUL1, DIS3, DMD, DNMT3A, EDNRB, EGFR, ELF3, ERBB3, FBXW7, FN1, FOXP1, FXR1, FZD3, GALNT17, GATA3, GNAS, GOLGA5, GOT1, GPC6, GRIK3, IDH2, ITSN1, KRAS, MAP2K1, MAP3K4, MAP7, MECOM, MED12, MED24, MGA, MIER3, MSR1, MYH10, MYO1B, NF1, NR2F2, NR4A2, NRAS, NTN4, NUP107, NUP98, PCBP1, PIK3CA, PIK3R1, POLR2B, PPP2R1A, PTEN, PTGS1, PTPN11, PTPN12, PTPRU, RAD21, RBM10, RTN4, RUNX1, SF3B1, SIRT4, SLC9A9, SMAD2, SMAD4, SMC1A, SOS2, SOX9, SRGAP3, STAG2, SYNCRIP, TAF1, TBX3, TCERG1, TCF12, TCF7L2, TGFBR2, TP53, TP53BP1, TRIM23, TRIO, TTN, WIPF1, WT1, ZC3H11A

Column: pbio.3000970.s037.xlsx-Cancer-GBM
Caption: To achieve this, we assembled the disease–protein network of COVID-19 and 6 disease categories (**S4 Table**)  Disease-associated genes.(XLSX)  Click here for additional data file
Genes (135): ABCB1, ABCC9, ACAD8, ADAM10, ADAM29, AFM, AKAP9, ANK3, ANKRD36, AQR, ARFGEF2, ARHGEF6, ARID1A, ARID2, ATRX, AZGP1, BAP1, BPTF, BRAF, BRCA1, CAD, CALCR, CARD6, CARM1, CASP1, CD1D, CDH18, CDH9, CDHR3, CDX4, CHD8, CLOCK, CLTC, CNOT1, COL1A2, CSDE1, CUL1, DCAF12L2, DDX5, DIS3, DRD5, DYNC1I1, EGFR, EZH2, FAT1, FGA, FN1, FOXR2, FRMD7, GABRA1, GABRA6, GABRB2, GPX5, HDAC9, HSP90AB1, IDH1, IL18RAP, KALRN, KDM5C, KDM6A, KDR, KEL, KRAS, KRTAP20-2, LCE4A, LRP6, LRRC55, LUM, LZTR1, MAP3K1, MAP3K4, MAP4K3, MAX, MEN1, MET, MMP13, MUC17, NCF2, NCOR1, NEDD4L, NF1, NFATC4, NLRP5, NR2F2, NUP107, NUP210L, ODF4, PARD6B, PAX5, PBRM1, PCDH18, PDGFRA, PIK3CA, PIK3CB, PIK3R1, PLCH2, PODNL1, POLR1G, PRPF8, PTEN, PTPN11, QKI, RB1, RFX6, RPL5, RPSA2, SCN9A, SEMA3C, SEMA3E, SEMG1, SETD2, SF3B1, SIGLEC8, SIN3A, SLC26A3, SOS1, SOX9, SPTA1, SPTAN1, STAG2, SULT1B1, TCHH, TGFBR2, TJP1, TMEM147, TP53, TPTE2, TRIO, TRPV6, UGT2A3, WNT2, WT1, ZNF814, ZNF844, ZNF99

Column: pbio.3000970.s037.xlsx-Cancer-HNSC
Caption: To achieve this, we assembled the disease–protein network of COVID-19 and 6 disease categories (**S4 Table**)  Disease-associated genes.(XLSX)  Click here for additional data file
Genes (165): ACAD8, ACTB, ACTG1, ACVR2A, ADAM10, ADGRL2, AHR, AKT1, APAF1, APC, ARFGAP1, ARFGEF2, ARHGEF6, ARID1B, ARID2, ATIC, ATM, ATP6AP2, ATR, ATRX, B2M, BAP1, BAZ2B, BCL11A, BMPR2, BNC2, BPTF, BRAF, BRCA1, BRWD1, CAD, CARM1, CASP1, CASP8, CAT, CCAR1, CCT5, CDH1, CDK12, CDKN1B, CDKN2A, CEP290, CHD9, CIITA, CLASP2, CLSPN, CNOT4, COL1A1, CSNK2A1, CTCF, CTNNB1, CUL1, CUL3, CYLD, DDX3X, DICER1, DNMT3A, EEF1A1, EGFR, ELF1, ELF4, EP300, EPHA2, EZH2, FAT1, FAT2, FBXW7, FGFR2, FLT3, FMR1, FN1, FOXP1, FUBP1, G3BP2, GNAS, GPSM2, HLA-A, HLA-B, HRAS, HSPA8, IPO7, IREB2, IRF6, IRS2, KALRN, KDM5C, KDM6A, KLF6, LAMA2, MACF1, MAP3K1, MAP4K3, MED17, MEF2C, MEN1, MGA, MGMT, MSR1, MTOR, MUC20, MYH9, NCF2, NCKAP1, NCOR1, NEDD4L, NF1, NFATC4, NFE2L2, NOTCH1, NOTCH2, NR4A2, NSD1, NSD2, NUP107, OTUD7A, PABPC3, PAX5, PBRM1, PCDH18, PIK3CA, PIK3R1, PIK3R3, POLR2B, PPP2R1A, PPP2R5C, PRPF8, PRRX1, PSIP1, PTEN, RAC1, RAD21, RASA1, RASGRP1, RHOA, RPL22, RPSA2, RUNX1, SEC24D, SF3B1, SIN3A, SMAD2, SMARCA4, SMC1A, SOX9, SPOP, SPTAN1, STAG2, STIP1, TAOK1, TAOK2, TBL1XR1, TBX3, TCF12, TCF4, TFDP1, TFDP2, TGFBR2, THRAP3, TJP2, TP53, TRIO, TRIP10, U2AF1, ZC3H11A, ZNF750

Column: pbio.3000970.s037.xlsx-Cancer-KIRC
Caption: To achieve this, we assembled the disease–protein network of COVID-19 and 6 disease categories (**S4 Table**)  Disease-associated genes.(XLSX)  Click here for additional data file
Genes (113): ACO1, ACTG1, ADGRL2, AHR, AKT1, ARHGAP26, ARID1A, ARID1B, ARID2, ASH1L, ATF1, ATM, BAP1, BCLAF1, BCOR, BMPR2, BTNL3, CAD, CAT, CCAR1, CCDC120, CCNB2, CDC73, CDH1, CHEK2, CLTC, CNOT3, CNOT4, COPS2, CTCF, CUL1, DDX3X, DDX5, DHX15, DICER1, DIS3, EEF1A1, EGFR, EIF2AK3, EIF4A2, EIF4G1, ELF1, ELOC, ERBIN, EZH2, FLT3, FMR1, FUS, G3BP2, GUSB, HDAC9, HLF, HSP90AB1, IDH1, ITSN1, KDM5C, KDM6A, KEAP1, LCP1, LRP6, MAX, MED17, MED24, MET, MGA, MPO, MRTFA, MSR1, MTOR, NCOR1, NFE2L2, NPNT, NSD3, NTN4, NUP98, PABPC1, PBRM1, PCDH18, PCSK6, PHF6, PIK3CA, PIK3R1, PIP5K1A, PPP2R1A, PSMA6, PSME3, PTEN, RASA1, RHEB, RPL22, RPL5, SEC24D, SETD2, SHMT1, SIN3A, SLITRK6, SMAD2, SMC1A, SOX9, SRGAP3, TAOK2, TBL1XR1, TCF12, TJP1, TJP2, TP53, TP53BP1, TRIO, TXNIP, VHL, WT1, ZFP36L2, ZNF814

Column: pbio.3000970.s037.xlsx-Cancer-LAML
Caption: To achieve this, we assembled the disease–protein network of COVID-19 and 6 disease categories (**S4 Table**)  Disease-associated genes.(XLSX)  Click here for additional data file
Genes (36): ASXL1, BCOR, BRINP3, CBFB, CEBPA, CHD4, CUL1, DIS3, DNMT3A, EGFR, EZH2, FLT3, HNRNPK, IDH1, IDH2, KDM6A, KIT, KRAS, MED12, NF1, NPM1, NRAS, PHF6, PRPF8, PTPN11, RAD21, RUNX1, SMC1A, SMC3, STAG2, SUZ12, TET2, THRAP3, TP53, U2AF1, WT1

Column: pbio.3000970.s037.xlsx-Cancer-LUAD
Caption: To achieve this, we assembled the disease–protein network of COVID-19 and 6 disease categories (**S4 Table**)  Disease-associated genes.(XLSX)  Click here for additional data file
Genes (190): ABCB5, ACAD8, ACO1, ACTG1, ACTG2, ACVR1B, ACVR2A, ADAM10, ADGRL2, AFF4, AKT1, ARFGAP1, ARHGAP26, ARID1A, ATIC, ATM, ATP6AP2, BAP1, BAZ2B, BLM, BMPR2, BRAF, BRWD1, CAPN7, CARM1, CASP8, CAT, CCAR1, CCT5, CDH1, CDK12, CDKN1A, CDKN1B, CDKN2A, CHD1L, CHEK2, CIC, CLASP2, CLSPN, CNOT3, CNOT4, COL1A1, COPS2, CREBBP, CRNKL1, CSNK1G3, CTCF, CTNNB1, CUL2, CUL3, CYLD, DACH1, DDX3X, DDX5, DHX15, DNMT3A, EEF1B2, EFTUD2, EGFR, EIF2AK3, EIF4A2, EIF4G1, EP300, EPHA3, EPHA4, EPHB2, ERBB2, ERBIN, ERCC2, EZH2, FAT1, FBXW7, FGFR2, FMR1, FN1, FUBP1, FXR1, G3BP1, G3BP2, GNAI1, GNG2, GPSM2, HLA-A, HSP90AA1, HSP90AB1, HSPA8, IDH1, IREB2, IRS2, KDM6A, KDR, KEAP1, KLF6, KRAS, LCP1, LDHA, MAP2K1, MAP2K4, MAP3K1, MAP3K4, MAP4K1, MAP4K3, MAX, MED17, MED24, MEN1, MET, MGA, MLH1, MMP2, MRTFA, MSR1, MYB, MYH10, NCK1, NCKAP1, NEDD4L, NF1, NF2, NFE2L2, NPM1, NRAS, NTN4, NTRK2, NUP107, NUP98, PAX5, PBRM1, PCSK6, PHF6, PIK3CA, PIK3R1, PIK3R3, PIP5K1A, POLR2B, PPP2R1A, PPP2R5A, PRPF8, PRRX1, PSMA6, PSMD11, PTEN, PTGS1, PTPN11, RAD23B, RASA1, RB1, RBM10, RBM5, RELN, RHEB, RIT1, RTN4, SETD2, SETDB1, SF3B1, SFPQ, SHMT1, SIN3A, SLC4A5, SMAD2, SMAD4, SMARCA4, SMC1A, SOX9, SPRR3, STAG1, STIP1, STK11, STK4, STX2, SVEP1, SYNCRIP, TAOK1, TAOK2, TBL1XR1, TCF12, TCF4, TCF7L2, TFDP1, TGFBR2, TNPO1, TOM1, TP53, TP53BP1, U2AF1, UPF3B, ZFHX4, ZMYM2, ZNF814

Column: pbio.3000970.s037.xlsx-Cancer-LUSC
Caption: To achieve this, we assembled the disease–protein network of COVID-19 and 6 disease categories (**S4 Table**)  Disease-associated genes.(XLSX)  Click here for additional data file
Genes (144): ABL2, ACAD8, ACO1, ACSL6, ACTG2, ACVR1B, ADAM10, AFF4, AQR, ARFGEF2, ARHGEF6, ARID1A, ARID1B, B2M, BLM, BMAL1, CASP8, CAST, CCAR1, CDC73, CDH1, CDKN1A, CDKN2A, CHD1L, CHD3, CHEK2, CIC, CLASP2, CLOCK, CNOT3, CNOT4, COPS2, CSDE1, CTNNB1, CTTN, CUL1, DDX3X, DHX15, DHX9, DLG1, EEF1A1, EGFR, EIF4A2, ELF1, ERBIN, EZH2, FBXW7, FGFR2, FGFR3, FMR1, FN1, FOXP1, FUBP1, FXR1, G3BP2, GATA3, GNAI1, GOLGA5, GPSM2, HLA-A, HLF, HRAS, HSP90AA1, HSP90AB1, HSPA8, IDH1, IREB2, IRS2, ITSN1, KDM5C, KEAP1, KRAS, MAP2K1, MAP3K1, MAP3K4, MED17, MED24, MEN1, MET, MLH1, MRTFA, MUC20, MYB, NCF2, NCK1, NDRG1, NF1, NFATC4, NFE2L2, NOTCH1, NR4A2, NTN4, NUP107, NUP98, PAX5, PCDH18, PCSK6, PHF6, PIK3CA, PIK3CB, PIK3R3, PIP5K1A, PPP2R5C, PRPF8, PTEN, PTPN11, RAD21, RASA1, RB1, RBM10, RGS3, RPL5, RTN4, SEC24D, SETD2, SETDB1, SF3A3, SF3B1, SIN3A, SMAD2, SMAD4, SPTAN1, SRGAP3, STAG1, STK11, STK4, SUZ12, SYNCRIP, TAOK2, TBL1XR1, TBX3, TFDP1, TFDP2, TGFBR2, THRAP3, TJP2, TNPO1, TOM1, TP53, UPF3B, WIPF1, WT1, ZC3H11A, ZFP36L2

Column: pbio.3000970.s037.xlsx-Cancer-OV
Caption: To achieve this, we assembled the disease–protein network of COVID-19 and 6 disease categories (**S4 Table**)  Disease-associated genes.(XLSX)  Click here for additional data file
Genes (84): ACO1, ACTG1, ADGRL2, AFF4, ARID1A, ASH1L, ASPM, ATF1, ATIC, ATR, ATRX, BAP1, BAZ2B, BMPR2, BRAF, BRCA1, BRCA2, CASP1, CCAR1, CCT5, CDK12, CHD1L, CHD4, CLASP2, CLSPN, CSDE1, CSMD3, CTNNB1, CUL2, DDX5, DLG1, DNMT3A, EIF2AK3, EIF4A2, ERBIN, F8, FAT3, FBXW7, FLT3, FMR1, GABRA6, GNAS, GOLGA5, GPS2, HDAC3, HGF, HSP90AA1, ITSN1, KRAS, MAP3K4, MAP4K3, MECOM, MED12, MLH1, MRTFA, MYH10, NCKAP1, NDRG1, NF1, NOTCH1, NR4A2, NRAS, NSD1, PIK3CA, POLR2B, PTEN, RB1, RHOA, SETD2, SETDB1, SIN3A, SOS1, STAG1, STAG2, TBX3, TCF7L2, TFDP1, TGFBR2, TJP1, TOM1, TP53, TP53BP1, TRIO, YBX1

Column: pbio.3000970.s037.xlsx-Cancer-PRAD
Caption: To achieve this, we assembled the disease–protein network of COVID-19 and 6 disease categories (**S4 Table**)  Disease-associated genes.(XLSX)  Click here for additional data file
Genes (87): ADCY1, AHNAK, AKAP9, APC, AQR, ARFGAP3, ARID1B, ATIC, ATM, ATRX, BCLAF1, BCOR, BNC2, BPTF, BRAF, CASP1, CAT, CDC27, CDH1, CDKN1B, CEP290, CHD1L, CHD3, CHD4, CHEK2, CNOT1, CNOT3, CNTNAP1, CTNNB1, CUL2, CUL3, EEF1B2, EGFR, EIF2AK3, EIF4G1, EP300, ERCC2, FAT1, FGFR2, FIP1L1, FN1, FRG1, G3BP2, GNAS, HGF, HNF1A, HRAS, HSP90AB1, HSPA8, IDH1, IRS2, KDM6A, KEAP1, MECOM, MED12, MYH10, NAP1L1, NKX3-1, NOTCH1, NOTCH2, NSD3, NUP98, PCDH18, PIK3CB, PLXNA1, PRPF8, PTEN, RPSA2, SCAI, SETDB1, SMAD4, SMARCA1, SMARCB1, SPOP, SVEP1, TAOK2, TBL1XR1, TBX3, THRAP3, TJP1, TJP2, TP53, TP53BP1, TRIO, WNT5A, ZFHX3, ZNF814

Column: pbio.3000970.s037.xlsx-Cancer-SKCM
Caption: To achieve this, we assembled the disease–protein network of COVID-19 and 6 disease categories (**S4 Table**)  Disease-associated genes.(XLSX)  Click here for additional data file
Genes (245): ACO1, ACSL3, ACTG1, ACTG2, ACVR1B, ACVR2A, AFF4, AHCTF1, AHNAK, AHR, AKT1, ANK3, AQR, ARFGAP1, ARFGEF2, ARHGAP26, ARHGAP29, ARHGEF2, ARHGEF6, ARID1B, ARID2, ASPM, ATF1, ATIC, ATP6AP2, ATRX, B2M, BAP1, BAZ2B, BCLAF1, BLM, BMPR2, BNC2, BPTF, BRAF, BRCA1, BRWD1, CASP1, CASP8, CAST, CAT, CBFB, CCAR1, CCT5, CDC73, CDH1, CDK4, CDKN1A, CDKN2A, CEP290, CHD1L, CHD3, CHD6, CHD9, CHEK2, CIC, CLASP2, CLCC1, CLOCK, CLSPN, CLTC, CNOT3, COL1A1, COPS2, CRTC3, CSNK1G3, CTCF, CTNNB1, CUL1, CUL2, CUL3, CYLD, CYTH4, DDX3X, DDX5, DHX15, DICER1, DIS3, DLG1, DNMT3A, EIF1AX, EIF2AK3, EIF4A2, EIF4G1, EIF4G3, ELF1, ELF3, EP300, ERBB3, ERBIN, EZH2, FAF1, FANCI, FAS, FBXW7, FCRL4, FGFR3, FMR1, FN1, FOXP1, FUBP1, FXR1, G3BP2, GATA3, GNG2, GOLGA5, HDAC3, HDAC9, HLA-A, HLA-B, HLF, HRAS, HSPA8, IDH1, IDH2, IREB2, IRF7, ITGA9, ITSN1, JMY, KDM5C, KDM6A, KLF4, KLF6, KRAS, LCP1, LDHA, LNPEP, LRP6, LRPPRC, MAGI2, MAP2K1, MAP2K4, MAP3K1, MAP3K11, MAP3K4, MAP4K3, MAT2A, MCM3, MCM8, MECOM, MED17, MED24, MEN1, MFNG, MLH1, MRTFA, MSR1, NCF2, NCKAP1, NCOR1, NDRG1, NF1, NF2, NFATC4, NFE2L2, NOTCH1, NPM1, NR2F2, NR4A2, NRAS, NTN4, NUP107, NUP98, PAX5, PCDH18, PER1, PHF6, PIK3C2B, PIK3CA, PIK3CB, PIK3R1, PIK3R3, PIP5K1A, PLCB1, POLR2B, POM121, PPP2R1A, PPP2R5A, PPP2R5C, PPP6C, PRRX1, PSMA6, PTEN, PTGS1, RAC1, RAD21, RAD23B, RASA1, RASA2, RB1, RBBP7, RGS3, RHEB, RHOA, RHOT1, RPL22, RPL5, RTN4, RUNX1, SEC24D, SETDB1, SF3A3, SF3B1, SFPQ, SMAD2, SMAD4, SMC1A, SMURF2, SOS1, SOS2, SOX9, SPOP, STAG1, STAG2, STK11, SUZ12, SVEP1, SYK, SYNCRIP, TAOK1, TBX3, TCF12, TCF4, TFDP1, TFDP2, TGFBR2, TJP2, TNPO1, TP53, TRERF1, USP6, VHL, VIM, WASF3, WIPF1, WNK1, WT1, XRN1, YBX1, ZC3H11A, ZFP36L2, ZMYM2, ZNF638, ZNF814

Column: pbio.3000970.s037.xlsx-Cancer-THCA
Caption: To achieve this, we assembled the disease–protein network of COVID-19 and 6 disease categories (**S4 Table**)  Disease-associated genes.(XLSX)  Click here for additional data file
Genes (23): AHNAK, AKAP9, ARHGAP26, ARID2, BPTF, BRAF, CDK12, CHD3, CTNNB1, DICER1, EIF1AX, GNAS, HRAS, KRAS, LDHA, NCK1, NRAS, NSD1, PIK3CA, PPM1D, PPP2R1A, PRPF8, PTEN

Column: pbio.3000970.s037.xlsx-Cancer-UCEC
Caption: To achieve this, we assembled the disease–protein network of COVID-19 and 6 disease categories (**S4 Table**)  Disease-associated genes.(XLSX)  Click here for additional data file
Genes (200): ACACA, ACTB, ACTG1, ADNP, AHR, AKT1, ALK, ALKBH6, AMY2B, ANK3, ARAP3, ARHGEF6, ARID1A, ARID5B, ATF1, ATIC, ATM, ATR, AXIN1, BAZ2B, BCLAF1, BCOR, BMAL1, BMPR2, BRAF, BRCA1, CAP2, CAPN7, CARM1, CAST, CAT, CCDC6, CCND1, CDH19, CDKN1B, CHD3, CHD4, CHD9, CHEK2, CLOCK, CLTC, CNOT4, COL11A1, CSDE1, CSMD3, CSNK1G3, CTCF, CTNNB1, CTNND1, CUL1, DEPDC1B, DHX15, DHX35, DIAPH1, DICER1, DIS3, DNER, DNMT3A, EGFR, EIF1AX, EIF2AK3, EIF2S2, EIF4A2, EIF4G1, EP300, ERBB3, ESR1, FAM135B, FAS, FAT1, FAT3, FBXW7, FGFR2, FLT3, FOXA2, FUBP1, FXR1, G3BP2, GIGYF2, GNAI1, GNPTAB, GPS2, GPSM2, HDAC3, HGF, HOXA7, HPD, IDH1, ING1, INPP4A, INPPL1, IREB2, KDM6A, KLF4, KLHL8, KRAS, LIMCH1, MAP2K4, MAP3K1, MAX, MECOM, MED17, MET, METTL14, MGA, MICAL2, MKI67, MLH1, MLH3, MORC4, MRTFA, MUC20, MYB, MYCN, MYH10, NCF2, NCKAP1, NCOR1, NDRG1, NEDD4L, NF2, NFE2L2, NR2F2, NRAS, NUP93, PCDH18, PGR, PHF6, PIK3CA, PIK3R1, PIK3R3, PLCG1, PLXNB2, PNN, POLE, PPM1D, PPP2R1A, PPP2R5A, PPP2R5C, PRPF8, PRRX1, PTEN, PTPN11, RAD21, RAD23B, RBBP7, RBM5, RBMX, RHEB, ROBO2, RPL22, RPL5, RSBN1L, RTN4, RUNX1, SACS, SEC31A, SELP, SGK1, SHMT1, SIN3A, SLC1A3, SLC44A3, SMAD2, SMC1A, SOS1, SOX17, SPOP, SPTA1, SRGAP3, STIP1, SUZ12, SYNCRIP, TAF1, TAP1, TBL1XR1, TBX3, TCP11L2, TFDP1, TGFBR2, TNFAIP6, TP53, TP53BP1, TPX2, TTLL9, TXNDC8, U2AF1, USH2A, USP9X, VHL, WIPF1, ZC3H11A, ZFHX3, ZFP36L2, ZMYM2, ZNF471, ZNF620, ZNF770, ZNF814, ZRANB3
